Gene lists read by software from the paper's tables and supplementary files (Rummagene). Names were converted to human gene symbols, whatever the organism studied; row order is not kept.

Genes (8): SPIB, ITPKB, STAT3, TBL1XR1, ZFP36L1, TLR2, XPO1, PAX5
Column: CAM4-11-1281-s003.xlsx-clinical_data_and_gene_mutation-Unnamed_29
Caption: provided in Supporting Information. The discovery patient cohort was from the Lacy et al. **Dataset (S2**)  Dataset S2  Click here for additional data file

Genes (61): INO80, BTG2, CDC50A, BIRC6, MGA, SOCS1, STAT6, H1-4, CARD11, CREBBP, TP53, DDX10, IRF8, STAT3, MCL1, CDKN2A, KMT2C, NOTCH2, ZEB2, EP300, NFKBIE, MYC, ZNF608, GNAS, BRAF, EBF1, TNFAIP3, EZH2, KLHL6, SPEN, ARID1B, BCL2, PIK3CD, RB1, SETD1B, MARK1, JAK3, IRF4, TNFRSF14, SETD2, SMARCA4, PIM1, MTOR, BCL6, CD70, ZFAT, DUSP2, ARID1A, TAF1, FOXO1, CHD8, TET2, MYD88, IL16, PTEN, ZNF292, PHF6, SGK1, ATM, GNA13, TOX
Column: CAM4-11-1281-s002.xlsx-clinical_data_and_gene_mutation-Mutation_Feature
Caption: (HMRN; https://www.hmrn.org). The validation datasets included cohorts from studies conducted by Reddy et al. (**Dataset S3**)  Dataset S3  Click here for additional data file

Genes (94): MSH2, FOXO1, STAT3, MAGT1, IKBKB, FBXW7, CHD1, PIK3CD, BTBD3, SGK1, KMT2C, MAP4K4, DUSP2, CD79B, NFKBIE, TET2, TNFAIP3, ARID1B, BCL2, MYD88, ATM, TAF1, IKZF3, H1-4, TOX, DDX3X, ETS1, GNA13, UBR5, SETD2, UBE2A, CREBBP, MARK1, STAT6, IRF8, CCND3, PRDM1, GOLGA5, BCL6, HNRNPD, TP53, RB1, SETD5, BTG2, MEF2B, CD70, PTPRK, TBL1XR1, MCL1, SF3B1, BCL10, SPEN, CARD11, NOTCH2, MYC, EP300, GNAS, CD22, EZH2, KLHL14, DDX10, SETD1B, HNRNPU, BRINP3, INO80, ARID1A, CCND1, DCAF6, ZNF608, PTPN6, DNMT3A, SMARCA4, TNFRSF14, SOCS1, EBF1, PIM1, ARID5B, CHD8, ZEB2, PAX5, BIRC6, IRF4, MGA, ZNF292, JAK3, KLHL6, ETV6, ANKRD17, BCL7A, ZFAT, B2M, MTOR, CDC50A, CDKN2A
Column: CAM4-11-1281-s002.xlsx-clinical_data_and_gene_mutation-Unnamed_24
Caption: (HMRN; https://www.hmrn.org). The validation datasets included cohorts from studies conducted by Reddy et al. (**Dataset S3**)  Dataset S3  Click here for additional data file

Genes (108): BTG2, BTG1, BRAF, IKBKB, BCL7A, ATM, MSH2, PIK3CD, ARID1B, ZBTB7A, TGFBR2, MARK1, KLHL6, DICER1, ATR, TP53, NFKB2, BRINP3, KLHL14, RUNX1, SGK1, DUSP2, B2M, EP300, TNFRSF14, SMARCA4, TBL1XR1, ZNF292, DNMT3A, CDC50A, SETD1B, DDX3X, GNAS, CCND1, FAS, ANKRD17, ETV6, CARD11, JAK3, WAC, SOCS1, IRF8, MTOR, ACTB, ETS1, ARID5B, UBE2A, MAP4K4, BIRC6, SETD5, KCMF1, IKZF3, EZH2, NFKBIE, TOX, PTPN6, CREBBP, XPO1, GNA13, NFKBIA, PIM1, NCOR1, ZNF608, MECOM, MAGT1, SETD2, MYD88, RB1, STAT3, STAT6, IL16, GOLGA5, CHD8, NOTCH2, RHOA, DDX10, MCL1, MEF2B, RARA, PAX5, IRF4, FOXP1, PTEN, BCL6, MGA, EBF1, PIM2, FOXO1, CCND3, KMT2C, ZEB2, TET2, STAT5B, INO80, CDKN2A, CHD1, MYC, CD70, YY1, ZFAT, CD79B, ARID1A, DCAF6, SPEN, H1-4, NF1, TNFAIP3, RRAGC
Column: CAM4-11-1281-s002.xlsx-clinical_data_and_gene_mutation-Unnamed_25
Caption: (HMRN; https://www.hmrn.org). The validation datasets included cohorts from studies conducted by Reddy et al. (**Dataset S3**)  Dataset S3  Click here for additional data file

Genes (126): ZBTB7A, HRAS, DDX3X, ZEB2, EZH2, TAF1, MEF2B, TET2, STAT3, ZNF292, PIK3CD, CDC50A, INO80, PTPN6, PTPRK, SPEN, STAT5B, WAC, HNRNPD, KRAS, TP53, BTG1, NF1, CHD8, BCL10, TNFRSF14, TCL1A, SGK1, JUNB, IKZF3, KMT2C, STAT6, ZNF608, DICER1, ETS1, XPO1, ARID1A, HNRNPU, NOTCH2, CD83, GNA13, EBF1, YY1, TGFBR2, POU2F2, ARID5B, CD22, BCL2, ZFAT, ACTB, DUSP2, KLHL6, SETD1B, BRINP3, MGA, CBLB, RARA, SMARCA4, MYC, ETV6, IRF4, BCL6, CCND3, EP300, JAK3, FOXO1, IRF8, NFKBIA, CD70, MAGT1, CDKN2A, IKBKB, MAP4K4, MCL1, GNAI2, PHF6, NFKBIE, MECOM, CD79B, ATR, CHST2, CHD1, GNAS, CCND1, JAK1, LIN54, MTOR, BIRC6, BTG2, GOLGA5, CD58, CREBBP, TNFAIP3, UBE2A, KCMF1, PRDM1, BCL7A, PAX5, DCAF6, NCOR1, TIPARP, SF3B1, NFKB2, CARD11, B2M, TBL1XR1, RHOA, MET, ANKRD17, RRAGC, KLHL14, ARID1B, ATM, RB1, PIM1, SOCS1, CIITA, PTEN, PIK3R1, ZFX, DNMT3A, SETD2, MYB, DDX10, H1-4, CDC73
Column: CAM4-11-1281-s002.xlsx-clinical_data_and_gene_mutation-Unnamed_26
Caption: (HMRN; https://www.hmrn.org). The validation datasets included cohorts from studies conducted by Reddy et al. (**Dataset S3**)  Dataset S3  Click here for additional data file

Genes (136): MECOM, SPEN, MSH6, EZH2, TCL1A, MEF2B, CIITA, TNFRSF14, MARK1, ARID5B, TBL1XR1, GOLGA5, XPO1, HRAS, RUNX1, NF1, CD58, CHST2, MYC, RHOA, DNMT3A, PIM2, IRF8, CDKN2A, MAP4K4, FAS, SYK, CD79B, INO80, HNRNPU, TIPARP, ZNF608, PHF6, MCL1, DDX3X, ZNF292, ARID1B, CD83, CD70, BCL7A, POU2F2, DUSP2, RARA, FUBP1, BCL6, MET, KLHL6, UBR5, ZFAT, NFKBIE, MGA, GNA13, GNAS, CREBBP, KRAS, RB1, BTBD3, TNFAIP3, SOCS1, ZBTB7A, SETD5, BCL2, MAGT1, B2M, SMARCA4, CDC50A, ZFX, ZEB2, KMT2C, EP300, DDX10, S1PR2, MSH2, IRF4, FOXO1, MTOR, BCL10, ETS1, JUNB, EBF1, KLHL14, TAF1, CCND3, GNAI2, FBXW7, CCND1, IKBKB, SGK1, DCAF6, ANKRD17, BTG1, TMSB4X, PTPN6, FOXP1, H1-4, CHD1, CASP8, BIRC6, NCOR1, PTPRK, YY1, STAT3, PIK3CD, ARID1A, CD22, SETD1B, WAC, UBE2A, TET2, BRAF, PAX5, CHD8, MYD88, IKZF3, CARD11, STAT6, SF3B1, TP53, CBLB, BTG2, MYB, SETD2, ETV6, TOX, PRDM1, NFKBIA, IL16, ATM, ATR, NFKB2, BRINP3, NOTCH2, RRAGC, JAK3, ACTB, JAK1
Column: CAM4-11-1281-s002.xlsx-clinical_data_and_gene_mutation-Unnamed_27
Caption: (HMRN; https://www.hmrn.org). The validation datasets included cohorts from studies conducted by Reddy et al. (**Dataset S3**)  Dataset S3  Click here for additional data file

Genes (131): RHOA, CCND3, RARA, NFKB2, CDC50A, MEF2B, MAP2K1, JAK1, TBL1XR1, ETV6, PTPN6, MARK1, FOXO1, MAGT1, SMARCA4, ZFAT, CXCR4, SOCS1, GNA13, ARID1B, FOXP1, BCL10, ETS1, UBR5, SF3B1, UBE2A, CDKN2A, STAT5B, GNAI2, RB1, IKZF3, BTG2, EZH2, ANKRD17, ATM, DUSP2, SGK1, EBF1, CDC73, DICER1, MAP4K4, CD79B, ARID5B, PIM2, NFKBIE, BCL2, PAX5, INO80, TOX, WAC, PTEN, BTG1, MYB, MET, B2M, TMSB4X, ARID1A, BRAF, NOTCH2, BCL7A, TAF1, KLHL14, PRDM1, IL16, TGFBR2, CD70, NCOR1, XPO1, RRAGC, TNFAIP3, YY1, CCND1, PIK3R1, DNMT3A, HRAS, ZEB2, KMT2C, GOLGA5, SETD2, MSH2, JUNB, TIPARP, CARD11, BCL6, ZNF292, ZNF608, IRF4, TNFRSF14, KCMF1, CHD1, SYK, ACTB, FUBP1, FBXW7, STAT3, ZBTB7A, GNAS, CHST2, SETD1B, IRF8, CBLB, JAK3, MGA, BIRC6, NF1, TET2, EP300, KRAS, NFKBIA, H1-4, MYC, MECOM, ATR, MCL1, POU2F2, KLHL6, DDX3X, CHD8, S1PR2, BRINP3, CD58, CD83, DCAF6, STAT6, PTPRK, SETD5, FAS, DDX10, MSH6, LIN54, MTOR
Column: CAM4-11-1281-s002.xlsx-clinical_data_and_gene_mutation-Unnamed_28
Caption: (HMRN; https://www.hmrn.org). The validation datasets included cohorts from studies conducted by Reddy et al. (**Dataset S3**)  Dataset S3  Click here for additional data file

Genes (129): INO80, PIK3R1, BCL6, HNRNPU, DNMT3A, GOLGA5, CD70, MTOR, ATM, FOXP1, EZH2, ETS1, IKBKB, MAP4K4, HRAS, NF1, RARA, NFKBIE, DUSP2, HNRNPD, ZNF608, STAT6, CDC50A, MGA, TIPARP, RRAGC, JUNB, EBF1, TNFAIP3, MEF2B, CIITA, TAF1, ZEB2, DICER1, KLHL6, PHF6, BCL2, IRF8, CCND3, CBLB, NCOR1, CD83, NOTCH2, MECOM, SETD1B, RB1, WAC, MET, PIM2, ANKRD17, TMSB4X, TOX, ARID1B, CD22, CD79B, LIN54, MSH6, H1-4, XPO1, ZNF292, DDX10, GNAI2, MYC, PAX5, IKZF3, CASP8, TBL1XR1, BIRC6, MCL1, DDX3X, BTBD3, B2M, BTG1, CD58, TCL1A, KLHL14, NFKBIA, ZBTB7A, RUNX1, PTPN6, YY1, KMT2C, ACTB, POU2F2, CHD8, SMARCA4, BRINP3, ATR, MYB, JAK1, DCAF6, UBR5, NFKB2, RHOA, CDKN2A, SF3B1, ETV6, SETD5, UBE2A, PIK3CD, GNAS, TET2, ARID1A, MAGT1, BCL10, BRAF, PTPRK, BTG2, FAS, FUBP1, CHST2, PRDM1, SGK1, STAT3, ZFAT, FOXO1, ZFX, EP300, MARK1, BCL7A, SYK, CDC73, ARID5B, TP53, SETD2, JAK3, CCND1, IL16, IRF4
Column: CAM4-11-1281-s002.xlsx-clinical_data_and_gene_mutation-Unnamed_29
Caption: (HMRN; https://www.hmrn.org). The validation datasets included cohorts from studies conducted by Reddy et al. (**Dataset S3**)  Dataset S3  Click here for additional data file

Genes (125): MYB, S1PR2, BTG2, IRF8, BCL10, JAK3, CD79B, CHD1, GNAS, NFKBIA, PIK3R1, CD58, PAX5, TAF1, ZNF292, ZFX, BCL6, BTG1, CHST2, ARID5B, NFKB2, STAT3, HNRNPD, TGFBR2, CCND3, JUNB, FAS, ZBTB7A, UBE2A, FOXP1, MSH6, PIM2, MTOR, POU2F2, SETD1B, BIRC6, H1-4, CDKN2A, TBL1XR1, EBF1, CHD8, TCL1A, CD70, RRAGC, KLHL14, INO80, CIITA, HRAS, PTPRK, ETS1, RARA, DDX10, CREBBP, NCOR1, FOXO1, BRAF, CDC50A, EZH2, BCL2, STAT5B, KMT2C, NF1, PTEN, SMARCA4, ACTB, FUBP1, RHOA, KRAS, MGA, DCAF6, CCND1, TMSB4X, MEF2B, WAC, IKBKB, TNFAIP3, KLHL6, TET2, CD83, IRF4, SF3B1, HNRNPU, IL16, JAK1, BTBD3, MSH2, PIK3CD, MARK1, BRINP3, SETD5, IKZF3, DUSP2, SETD2, TNFRSF14, STAT6, FBXW7, ANKRD17, DICER1, DDX3X, CD22, MECOM, MAP2K1, DNMT3A, B2M, PRDM1, MET, RUNX1, RB1, GNAI2, ETV6, SGK1, ATR, CXCR4, BCL7A, UBR5, CDC73, XPO1, ATM, KCMF1, TIPARP, EP300, MCL1, ZNF608, CARD11, ZEB2
Column: CAM4-11-1281-s002.xlsx-clinical_data_and_gene_mutation-Unnamed_30
Caption: (HMRN; https://www.hmrn.org). The validation datasets included cohorts from studies conducted by Reddy et al. (**Dataset S3**)  Dataset S3  Click here for additional data file

Genes (127): RARA, NFKB2, CHST2, MGA, YY1, PTEN, HNRNPU, BIRC6, CHD1, STAT5B, MAP2K1, UBR5, ETS1, BTBD3, ZEB2, MYD88, TIPARP, SYK, BRINP3, DCAF6, TET2, ZNF292, PRDM1, MEF2B, PTPN6, MSH6, WAC, ATM, B2M, CCND1, EZH2, MTOR, CXCR4, ANKRD17, CIITA, CD79B, MET, CD22, TAF1, STAT3, KLHL14, KCMF1, CCND3, DICER1, H1-4, GOLGA5, BCL10, CASP8, HRAS, POU2F2, INO80, ARID5B, FOXP1, LIN54, UBE2A, GNAS, KLHL6, BTG2, ARID1A, MAGT1, EP300, TOX, DNMT3A, PIM1, MAP4K4, RHOA, MECOM, PIK3R1, KRAS, MYB, TBL1XR1, PIM2, FUBP1, EBF1, DUSP2, TMSB4X, CD58, JAK1, FAS, ZFAT, XPO1, DDX10, CBLB, TGFBR2, IRF4, CDC73, S1PR2, JUNB, KMT2C, BCL2, JAK3, MCL1, DDX3X, ATR, ZBTB7A, ETV6, BCL7A, NCOR1, MARK1, BTG1, TNFAIP3, BCL6, STAT6, CD70, CHD8, SETD5, NF1, CD83, SETD2, IKZF3, MSH2, ACTB, PTPRK, RB1, PHF6, IRF8, FOXO1, MYC, CDKN2A, FBXW7, ZFX, GNAI2, SGK1, NFKBIA, IL16, PAX5, ZNF608
Column: CAM4-11-1281-s002.xlsx-clinical_data_and_gene_mutation-Unnamed_31
Caption: (HMRN; https://www.hmrn.org). The validation datasets included cohorts from studies conducted by Reddy et al. (**Dataset S3**)  Dataset S3  Click here for additional data file

Genes (111): KRAS, RUNX1, DCAF6, B2M, STAT5B, RHOA, MTOR, CDC50A, MECOM, EZH2, KLHL6, ATR, CD58, ZNF608, JUNB, NCOR1, BRAF, SMARCA4, FUBP1, DICER1, DDX3X, SETD2, PTPN6, IL16, MAP2K1, CD83, GNAS, TNFRSF14, MAGT1, S1PR2, TAF1, GOLGA5, CCND3, ZEB2, HRAS, UBR5, TNFAIP3, UBE2A, ATM, ZFAT, SYK, TCL1A, CDKN2A, PIK3R1, MARK1, TIPARP, GNAI2, BTG2, ZBTB7A, CHD8, CD79B, TOX, KLHL14, PIM2, MSH2, NFKBIE, ANKRD17, IRF8, YY1, CHST2, CDC73, CASP8, STAT3, H1-4, ARID5B, IKZF3, NFKB2, IRF4, FAS, POU2F2, MEF2B, SGK1, FOXO1, ETS1, HNRNPU, BCL2, MYC, IKBKB, MET, MCL1, BCL6, MSH6, BTG1, INO80, ETV6, PAX5, EP300, FOXP1, EBF1, XPO1, CIITA, ACTB, FBXW7, PIK3CD, DDX10, CCND1, RB1, CARD11, NF1, PHF6, PRDM1, PTPRK, BRINP3, ZNF292, MYB, PTEN, MAP4K4, CHD1, BTBD3, CD22, HNRNPD
Column: CAM4-11-1281-s002.xlsx-clinical_data_and_gene_mutation-Unnamed_32
Caption: (HMRN; https://www.hmrn.org). The validation datasets included cohorts from studies conducted by Reddy et al. (**Dataset S3**)  Dataset S3  Click here for additional data file

Genes (119): TGFBR2, MEF2B, MYC, MTOR, EP300, S1PR2, TNFAIP3, TCL1A, TBL1XR1, MET, HRAS, BCL10, CD70, NOTCH2, TIPARP, BTG2, MGA, TET2, CDKN2A, TOX, PAX5, UBR5, CIITA, SMARCA4, PIM2, CD79B, INO80, CXCR4, IKZF3, NFKBIE, MSH2, CHD1, FAS, NF1, DCAF6, CBLB, STAT5B, CDC73, RHOA, MYB, CCND3, PTPRK, YY1, CD22, ATR, TMSB4X, STAT6, XPO1, BCL7A, KLHL6, TAF1, STAT3, PHF6, ZFAT, BTBD3, ANKRD17, KLHL14, TNFRSF14, SYK, RARA, IRF8, BCL2, KMT2C, PTPN6, EBF1, MAGT1, KRAS, FUBP1, CHD8, FOXP1, CD58, B2M, RB1, IL16, IKBKB, HNRNPU, ETV6, MECOM, JUNB, DDX3X, MAP2K1, DNMT3A, ACTB, CDC50A, ZNF292, SETD5, PIM1, BCL6, ZEB2, FOXO1, H1-4, DICER1, MSH6, UBE2A, CD83, RRAGC, MYD88, SGK1, MCL1, SOCS1, ETS1, BRAF, BTG1, JAK3, NFKBIA, POU2F2, PIK3CD, FBXW7, HNRNPD, PRDM1, GNAS, ATM, CHST2, EZH2, CARD11, WAC, IRF4, NCOR1, DDX10
Column: CAM4-11-1281-s002.xlsx-clinical_data_and_gene_mutation-Unnamed_33
Caption: (HMRN; https://www.hmrn.org). The validation datasets included cohorts from studies conducted by Reddy et al. (**Dataset S3**)  Dataset S3  Click here for additional data file

Genes (99): PTEN, SOCS1, CD83, MCL1, MTOR, BTG2, PRDM1, ZFAT, CHD1, GNA13, CXCR4, PTPN6, MEF2B, BCL2, HNRNPD, JAK3, DNMT3A, ETS1, ZFX, CIITA, CBLB, CDC73, FAS, SPEN, JUNB, KLHL6, KMT2C, HRAS, MYD88, GOLGA5, MECOM, TNFRSF14, WAC, BCL6, BTG1, MYC, KRAS, MET, PTPRK, GNAI2, IKBKB, PIM1, PAX5, TNFAIP3, CHST2, MSH2, ETV6, FOXP1, MYB, STAT3, BCL7A, H1-4, MAP4K4, IL16, SGK1, BRINP3, IRF4, NOTCH2, TIPARP, SETD5, ATM, NFKBIA, RB1, TET2, CD22, XPO1, RUNX1, KCMF1, UBE2A, CD70, ANKRD17, CCND3, S1PR2, CD58, IKZF3, DDX3X, ZEB2, RARA, DDX10, NFKBIE, ZBTB7A, TOX, ARID5B, FBXW7, TCL1A, UBR5, GNAS, BTBD3, BIRC6, ATR, CARD11, ACTB, KLHL14, SYK, RHOA, NFKB2, CDKN2A, BRAF, DCAF6
Column: CAM4-11-1281-s002.xlsx-clinical_data_and_gene_mutation-Unnamed_34
Caption: (HMRN; https://www.hmrn.org). The validation datasets included cohorts from studies conducted by Reddy et al. (**Dataset S3**)  Dataset S3  Click here for additional data file

Genes (91): CD79B, CDKN2A, TP53, JUNB, ATM, MECOM, EBF1, BRINP3, ZEB2, KMT2C, IL16, ARID5B, GOLGA5, KCMF1, CHD8, SETD5, RRAGC, ETV6, PTEN, PAX5, CARD11, ANKRD17, MSH6, RUNX1, NFKBIA, SF3B1, CD22, HNRNPU, TOX, DNMT3A, H1-4, BCL10, ZFAT, MAP4K4, PIM2, DDX3X, MYC, DICER1, CDC73, BCL7A, CD58, TMSB4X, ACTB, EZH2, MARK1, STAT6, FAS, POU2F2, PTPN6, KLHL14, ETS1, SYK, ATR, MYB, BCL2, MCL1, MAP2K1, CIITA, BTG1, DCAF6, CCND3, XPO1, TIPARP, IRF4, FOXO1, CBLB, STAT3, STAT5B, CASP8, BIRC6, ZBTB7A, SETD2, DDX10, CHD1, WAC, NOTCH2, JAK3, MSH2, PIM1, BCL6, CD83, CHST2, TGFBR2, MEF2B, TBL1XR1, NFKBIE, FOXP1, INO80, S1PR2, MET, CCND1
Column: CAM4-11-1281-s002.xlsx-clinical_data_and_gene_mutation-Unnamed_35
Caption: (HMRN; https://www.hmrn.org). The validation datasets included cohorts from studies conducted by Reddy et al. (**Dataset S3**)  Dataset S3  Click here for additional data file

Genes (85): FOXO1, B2M, FAS, TCL1A, DDX10, RHOA, GNAI2, HNRNPU, ZFAT, CXCR4, TBL1XR1, CCND3, BRINP3, CD70, KRAS, JUNB, HRAS, FUBP1, TGFBR2, DCAF6, DNMT3A, MECOM, DICER1, RUNX1, UBE2A, SMARCA4, TAF1, ACTB, ETS1, CD58, S1PR2, XPO1, STAT3, UBR5, POU2F2, ZEB2, RARA, PTPN6, CD83, PTPRK, SGK1, NOTCH2, CARD11, MARK1, MYB, MYC, IKBKB, FOXP1, STAT5B, IL16, BTG1, IRF4, PHF6, MSH2, BTG2, BCL2, KLHL6, CDC50A, ATR, TNFRSF14, CD22, BIRC6, CBLB, JAK1, EP300, MAP4K4, ATM, EZH2, TNFAIP3, PIK3CD, NFKBIE, CDKN2A, CASP8, TIPARP, RB1, H1-4, YY1, ETV6, KLHL14, CDC73, SETD5, TOX, CHST2, SF3B1, CIITA
Column: CAM4-11-1281-s002.xlsx-clinical_data_and_gene_mutation-Unnamed_36
Caption: (HMRN; https://www.hmrn.org). The validation datasets included cohorts from studies conducted by Reddy et al. (**Dataset S3**)  Dataset S3  Click here for additional data file

Genes (66): KLHL6, MCL1, BCL6, FAS, GNAS, ZBTB7A, TNFAIP3, SGK1, WAC, STAT6, CD70, UBR5, MSH6, RUNX1, SOCS1, FUBP1, XPO1, MSH2, TBL1XR1, YY1, TIPARP, BCL2, CDKN2A, PIM1, PTPN6, ZEB2, KCMF1, MECOM, MYC, HRAS, ACTB, CARD11, TCL1A, NFKB2, MAP2K1, MET, NCOR1, ATM, EBF1, GOLGA5, DDX10, JUNB, TMSB4X, MARK1, KLHL14, IRF8, ATR, PAX5, CHST2, PIK3R1, CD83, NFKBIA, ETV6, DDX3X, GNAI2, ANKRD17, BTG1, IRF4, H1-4, CIITA, IL16, ZFAT, CBLB, BRINP3, CXCR4, KRAS
Column: CAM4-11-1281-s002.xlsx-clinical_data_and_gene_mutation-Unnamed_37
Caption: (HMRN; https://www.hmrn.org). The validation datasets included cohorts from studies conducted by Reddy et al. (**Dataset S3**)  Dataset S3  Click here for additional data file

Genes (66): MSH2, UBR5, PAX5, STAT6, SF3B1, TBL1XR1, DDX10, SYK, MCL1, ARID5B, BCL10, S1PR2, CHD1, CHST2, CD70, DDX3X, FUBP1, FOXO1, TNFRSF14, KLHL6, MSH6, CXCR4, RB1, CIITA, B2M, CDC50A, BCL2, H1-4, ZFX, SOCS1, CD22, BCL7A, IRF4, NCOR1, CD58, KCMF1, NFKB2, ATM, INO80, EBF1, BCL6, TCL1A, TAF1, GOLGA5, STAT5B, TNFAIP3, KRAS, NFKBIE, KMT2C, PTPN6, ETS1, ZFAT, IL16, CASP8, NF1, ETV6, MARK1, XPO1, MECOM, MGA, TIPARP, MTOR, MYD88, NOTCH2, MET, CDC73
Column: CAM4-11-1281-s002.xlsx-clinical_data_and_gene_mutation-Unnamed_38
Caption: (HMRN; https://www.hmrn.org). The validation datasets included cohorts from studies conducted by Reddy et al. (**Dataset S3**)  Dataset S3  Click here for additional data file

Genes (59): MECOM, ZFAT, KMT2C, SPEN, PAX5, SYK, CDC73, RHOA, PIK3CD, BTG2, CXCR4, KLHL14, TIPARP, IKBKB, ETS1, H1-4, DDX10, PTPN6, HNRNPU, TBL1XR1, MAP2K1, NFKBIE, UBR5, NFKB2, IL16, EZH2, CDKN2A, UBE2A, MYC, DNMT3A, JUNB, PIM1, SGK1, STAT3, WAC, IKZF3, KRAS, PHF6, CBLB, MSH6, BCL2, DCAF6, PIM2, PTEN, ARID1B, MSH2, CHD8, IRF4, GNAI2, ACTB, TNFRSF14, B2M, TCL1A, CARD11, XPO1, STAT6, BRAF, MCL1, BIRC6
Column: CAM4-11-1281-s002.xlsx-clinical_data_and_gene_mutation-Unnamed_39
Caption: (HMRN; https://www.hmrn.org). The validation datasets included cohorts from studies conducted by Reddy et al. (**Dataset S3**)  Dataset S3  Click here for additional data file

Genes (50): MSH2, ZFAT, KRAS, CARD11, MET, PTPN6, BCL6, SETD2, DNMT3A, JUNB, SF3B1, PIM1, TGFBR2, H1-4, PIK3R1, IL16, CDC73, FOXP1, HNRNPU, CIITA, PAX5, NF1, RUNX1, CBLB, IRF4, FBXW7, SGK1, TNFRSF14, FOXO1, ETS1, XPO1, KLHL14, UBR5, GOLGA5, CD58, STAT6, BRAF, TBL1XR1, ATR, WAC, BTG2, JAK3, BRINP3, BCL2, DCAF6, TIPARP, IKZF3, ARID5B, ARID1A, TOX
Column: CAM4-11-1281-s002.xlsx-clinical_data_and_gene_mutation-Unnamed_40
Caption: (HMRN; https://www.hmrn.org). The validation datasets included cohorts from studies conducted by Reddy et al. (**Dataset S3**)  Dataset S3  Click here for additional data file

Genes (38): TCL1A, CREBBP, MSH2, ZEB2, PTPN6, DCAF6, SOCS1, PAX5, CASP8, ARID5B, CD70, MARK1, HNRNPD, ZFAT, ATM, RRAGC, IRF4, ACTB, IRF8, XPO1, KRAS, TIPARP, FUBP1, FOXP1, CHST2, JUNB, RHOA, KCMF1, BRINP3, BRAF, IL16, B2M, SETD5, CDKN2A, MSH6, KLHL14, MET, UBR5
Column: CAM4-11-1281-s002.xlsx-clinical_data_and_gene_mutation-Unnamed_41
Caption: (HMRN; https://www.hmrn.org). The validation datasets included cohorts from studies conducted by Reddy et al. (**Dataset S3**)  Dataset S3  Click here for additional data file

Genes (31): MCL1, CASP8, POU2F2, RUNX1, S1PR2, FOXP1, TGFBR2, BCL2, KLHL14, MSH2, XPO1, IL16, PIM2, IRF8, MECOM, CXCR4, HRAS, ANKRD17, BTG2, FAS, ARID5B, CIITA, MSH6, MYC, PRDM1, MARK1, CREBBP, TCL1A, PAX5, SYK, SGK1
Column: CAM4-11-1281-s002.xlsx-clinical_data_and_gene_mutation-Unnamed_42
Caption: (HMRN; https://www.hmrn.org). The validation datasets included cohorts from studies conducted by Reddy et al. (**Dataset S3**)  Dataset S3  Click here for additional data file

Genes (20): MCL1, GNAI2, TIPARP, PTEN, BCL2, UBR5, DDX10, ACTB, SOCS1, BCL6, DCAF6, NFKBIE, ETV6, XPO1, IL16, CBLB, SETD5, MSH6, SGK1, PTPRK
Column: CAM4-11-1281-s002.xlsx-clinical_data_and_gene_mutation-Unnamed_43
Caption: (HMRN; https://www.hmrn.org). The validation datasets included cohorts from studies conducted by Reddy et al. (**Dataset S3**)  Dataset S3  Click here for additional data file

Genes (17): HRAS, ARID5B, IKBKB, BTG1, KLHL6, ETS1, PIM2, PAX5, PTPN6, SOCS1, CDC73, TGFBR2, XPO1, NCOR1, BCL6, PIM1, EBF1
Column: CAM4-11-1281-s002.xlsx-clinical_data_and_gene_mutation-Unnamed_44
Caption: (HMRN; https://www.hmrn.org). The validation datasets included cohorts from studies conducted by Reddy et al. (**Dataset S3**)  Dataset S3  Click here for additional data file

Genes (13): CIITA, ZFAT, PIK3CD, HNRNPD, INO80, BTG2, XPO1, CDC73, SGK1, KRAS, KLHL14, MSH2, DDX10
Column: CAM4-11-1281-s002.xlsx-clinical_data_and_gene_mutation-Unnamed_45
Caption: (HMRN; https://www.hmrn.org). The validation datasets included cohorts from studies conducted by Reddy et al. (**Dataset S3**)  Dataset S3  Click here for additional data file

Genes (11): CDKN2A, MECOM, ATM, ATR, ZFAT, EBF1, SOCS1, DCAF6, CARD11, PAX5, CDC73
Column: CAM4-11-1281-s002.xlsx-clinical_data_and_gene_mutation-Unnamed_46
Caption: (HMRN; https://www.hmrn.org). The validation datasets included cohorts from studies conducted by Reddy et al. (**Dataset S3**)  Dataset S3  Click here for additional data file

Genes (9): UBR5, DDX10, TNFAIP3, CHD1, ETS1, MYD88, IRF4, DCAF6, BRINP3
Column: CAM4-11-1281-s002.xlsx-clinical_data_and_gene_mutation-Unnamed_47
Caption: (HMRN; https://www.hmrn.org). The validation datasets included cohorts from studies conducted by Reddy et al. (**Dataset S3**)  Dataset S3  Click here for additional data file

Genes (9): NFKBIE, ETS1, BRINP3, HNRNPU, UBR5, XPO1, IRF8, RHOA, KLHL14
Column: CAM4-11-1281-s002.xlsx-clinical_data_and_gene_mutation-Unnamed_48
Caption: (HMRN; https://www.hmrn.org). The validation datasets included cohorts from studies conducted by Reddy et al. (**Dataset S3**)  Dataset S3  Click here for additional data file

Genes (9): TAF1, MCL1, SETD2, KRAS, ZFAT, PAX5, MARK1, HRAS, HNRNPU
Column: CAM4-11-1281-s002.xlsx-clinical_data_and_gene_mutation-Unnamed_49
Caption: (HMRN; https://www.hmrn.org). The validation datasets included cohorts from studies conducted by Reddy et al. (**Dataset S3**)  Dataset S3  Click here for additional data file

Genes (6): MARK1, MCL1, NF1, SETD5, MECOM, PAX5
Column: CAM4-11-1281-s002.xlsx-clinical_data_and_gene_mutation-Unnamed_50
Caption: (HMRN; https://www.hmrn.org). The validation datasets included cohorts from studies conducted by Reddy et al. (**Dataset S3**)  Dataset S3  Click here for additional data file

Genes (5): MCL1, SETD2, STAT6, PAX5, PTPRK
Column: CAM4-11-1281-s002.xlsx-clinical_data_and_gene_mutation-Unnamed_51
Caption: (HMRN; https://www.hmrn.org). The validation datasets included cohorts from studies conducted by Reddy et al. (**Dataset S3**)  Dataset S3  Click here for additional data file

Paper: PMC8894717 (part 2 of 2)
